Paper: PMC3104952
Source: Rummagene, which extracts columns of genes from supplementary tables. Genes are given as human symbols even where the study used another organism, and not in the table's order.

Column: 1743-422X-8-231.nxml--Gene
Caption: Total RNA was extracted from HepG2.2.**1**  Primer sequences for the genes used in RT-PCR analysesp53p21CCND1CCNERB1GAPDH
Genes (5): CCND1 GAPDH CCNE1 TCEAL1 RB1
